Source: Rummagene, which extracts columns of genes from supplementary tables. Genes are given as human symbols even where the study used another organism, and not in the table's order.

Genes (2105): FAHD1, DCPH1, RPN2, CYCS, CNDP2, LYPLAL1, CD38, UQCR11, ATP1B1, AZGP1, AKR1C1, SMYD1, EPB41, TOMM5, OPA3, RPLP2, TARS1, MRPL53, BCO2, CHCHD7, EIF4A2, ILK, NT5C1A, DGLUCY, ERMP1, PFKL, ACTN1, RPL28, AK3, UBE2R2, TMX4, MAP2K6, UBE2M, IVD, BROX, RPLP0, S100A11, MT-ND1, RPS15, LRRC47, SQOR, SPATA20, ATP5PF, OTUB1, CPPED1, GOT1, SSR4, RAB1B, HSPB3, COPS5, ALDH16A1, CHMP6, HNRNPA3, PPID, PSMC1, CCDC137, HINT1, EFEMP1, KLHL41, TXN2, MYOT, STAT3, FARSA, FUBP1, LRRC40, ERP44, BUB3, MYH1, BDH1, UBQLN1, NME2, MYBPC2, HNRNPR, HEBP1, EIF3I, GDI2, MYL6B, SGCA, PPIF, TPI1, COX4I1, GSR, MAPK3, SF1, TPM3, NAPRT, NDUFAB1, MOB4, MUSTN1, SNX5, NUDT2, THAP4, SH3BGR, FSD2, SERPINB6, CD99, FLNA, MYH14, EIF3A, NUMA1, VPS29, MTX1, TCP1, KDM5B, GLUD1, TMEM109, NIPSNAP1, COMMD7, PAIP1, NUDT16, FDX1, REEP5, EIF3J, PSMC2, PSME2, RAN, TMX1, ILF3, EEF1B2, ARL8B, NDUFS5, GNG12, CLIP2, TIMM10, SNX12, LPCAT3, UCHL1, CMC2, SBDS, HSPB8, COL15A1, HSPD1, CORO6, MOGS, NDUFS1, AUH, GNPDA1, WBP2, AHNAK, MRPS5, MMGT1, RASA4, PDPR, HDLBP, SUGT1, HLA-DRB1, TMOD1, TBCB, COQ7, PARK7, PLIN4, ANXA2, MCU, TPSB2, GAPDH, PRMT1, AARSD1, ALPK3, SPCS1, FHL1, SERPING1, FDXR, DDB1, MRPS21, EIF2B3, CAT, RYR1, ST13, EIF4A1, RARS1, ARPC4, S100A10, VPS4B, RPS23, SCARB2, THRB, RPL14, SLC1A4, COPS4, NUDC, RPL13A, PIP4K2B, AP2B1, TOR1AIP1, RAB35, STK38, BCL2L13, GLIPR2, VIM, TPP2, PBXIP1, NDUFA1, NPC2, ISCA2, CAP1, MRPL13, S100A13, JCHAIN, ELAVL1, TMED1, TGM2, LMOD3, ELOC, VBP1, COA3, SEPTIN7, HSPA9, ENO1, TMCO1, ERH, FKBP5, KYAT1, USP13, SLK, ALDH9A1, S100A9, COL3A1, SLC35A4, SERPINF2, RPA1, NNT, SNX3, GSTZ1, MLYCD, MICOS13, GSTK1, UBXN4, UBE3A, PGAM5, PTGES3, GSTO1, SUPV3L1, TMPO, TXNDC17, HNRNPU, SARNP, KTN1, TIMM9, MAPRE3, EPS15L1, PSAP, YWHAG, PFDN2, PLP2, DCPS, FHL3, PCMT1, CAV1, FXYD1, HLA-A, GPC1, PLIN5, BLVRB, TSC22D1, SELENOW, SYNPO2L, SLC29A1, GPX4, CSRP1, LAP3, RPS25, MPC2, EEF1A1, SORBS1, LDHD, SRM, COL4A1, TACO1, PEX11B, TSLIG3A, RNF114, GART, MYOF, UNC45B, PPP1R12B, PRPS1, NFU1, GGCT, MXRA7, HSD17B4, TTR, LMAN1, SEC24C, FKBP2, MGST3, RPL35A, DEPTOR, MT-CO1, GALM, RPA2, COPG1, ATP5MF, VCAN, SH3BGRL, CUL1, FARSB, ANK2, FAM120A, LGALS3, GCN1, PDCD6IP, LYPLA2, XIRP1, TRMT10C, PHKA2, EIF6, CAPZA1, GALK1, DNAJA3, ATP5F1E, MRPL37, HSPA5, RAD23B, FAM185A, BPNT1, PUF60, PAFAH1B2, AKR1C2, MSN, USP24, MARCKS, WDR44, SSPN, GNA11, PRKAR1A, PLEKHF1, PPP1R7, SRSF1, MBNL1, FN1, CALM1, PSMB5, KRT5, EIF3K, CRYZ, PFDN6, USP5, L2HGDH, PYGB, TOMM70, PDK1, ERP29, HAGH, IDH3A, ATP5F1B, APOO, AIFM1, KRT19, LONP1, PRDX3, RAB11B, CTTN, MAPRE1, RTN3, CARNS1, RPS6KA3, MT2A, VPS25, PHB2, UQCRQ, GCSH, SNRPA, PRKCQ, RPL10, HDHD2, DDAH1, GFM1, BGN, PSMB2, CKM, CCT6A, RPL7, EPRS1, MYH9, DEFA3, CTSZ, PAFAH2, BABAM1, PCBD2, ALDOA, ABHD11, ADH5, DPP7, NPLOC4, BZW1, PIAS2, HSPA4, DEK, MYOM3, PHKG1, PICALM, RNPEP, CP, SHMT1, EIF3M, PLEC, CCT3, ALDH1A1, COPS2, IST1, UGP2, LTBP3, PGK1, NT5C, TPD52, TSN, TMED10, RPS12, MMAB, MYPN, GANAB, ASPSCR1, DHRS4, STRN3, ASS1, COL6A2, MYH7, DDX17, NAA10, NPEPL1, NEB, CPNE1, COX7A1, NME1, ARF1, FUNDC2, NDUFA6, GSTM3, STBD1, MYCBP, PPP5C, RPN1, CAPG, OLA1, JSRP1, PAFAH1B3, PGM3, PCBP1, TUBA8, TMEM205, ALAD, ABHD14B, MT-ND3, ME1, RGS12, TCEA3, VTA1, CA2, MAPK13, STXBP3, ANXA7, MYOZ1, CLEC3B, NPM1, PGAM2, FTH1, AHCYL2, LRRC20, NIPSNAP3A, UCHL5, LUM, MTHFD1, TATDN1, SLC44A2, TCAP, PDAP1, DDI2, CRKL, ATP6V1G1, PDXK, RNF7, CLASP2, OSTC, STIM1, BLMH, ATP6V1E1, SEC23IP, OSBP, GLOD4, AGMAT, SAE1, IQGAP1, HDGF, PSME4, SGCB, CAPN2, SERPINB1, GPD1, PTMS, NFS1, SNU13, SEC61B, SNRNP70, SIRT3, MAP4, ARHGAP1, EIF2S1, G3BP2, PLCD4, EEF1A2, NLN, NID2, NAA50, DDOST, ECHS1, UFM1, COQ5, TNNC1, SDHB, COBL, CAB39, HNRNPH3, PSMD1, SPTAN1, TUBB4B, GABARAPL2, DYSF, TSFM, CLCC1, PSMA7, ATL2, UBN2, ANXA11, AP2M1, METAP2, NDUFV2, DCUN1D1, NAXD, PPP2R2A, CRYAB, NMT1, DBNL, LTA4H, RABL3, CTSD, NDUFV3, HBS1L, ARF4, TPM2, RAB2A, KARS1, MYLK2, BZW2, TMEM70, MTAP, FKBP4, TFAM, UBL5, FUS, DPYSL2, LIMS3, MYOM1, RHOA, U2AF2, DYNC1LI1, PFKM, NFIC, USP15, ADK, PPP3R1, CS, HIBADH, RPL6, TUFM, IAH1, RAB14, NADK2, ACSS2, PTRH2, ADD1, SSU72, FXN, SEC22B, HNRNPDL, CAPN3, GPX3, KHSRP, BKGD, ACSF2, AHCY, NAA15, SLC25A4, WDR1, MYL6, CSTA, OPA1, H1-0, TMEM143, CALU, PPIB, IDH3B, UQCRC2, BPGM, HDDC2, MVP, PDHB, PSMD2, VDAC3, PSMA2, TNPO1, DHRS7B, RACK1, CISD2, TYMP, ARPC1A, THNSL1, PPM1A, DBI, SCRN2, RPS14, STOM, UBE2O, SELENOF, EIF5A, NDUFS8, GMPR, HSPG2, AIMP2, RAC1, DCTN1, PRKAA2, ARCN1, EIF4G1, IARS2, SPTBN1, HACL2, PSMD3, PITRM1, CCDC47, BCS1L, MAP2K3, HSPA8, FLNC, NIBAN1, PGM5, TOMM22, ANXA1, RPL10A, PARVA, BAG6, SMIM20, TRDN, RPS28, SOD3, PITHD1, CRAT, PGRMC1, PPP1CA, MLEC, S100A4, GNAI2, MCCC1, EEFSEC, HSP90AA1, MRPL50, SFXN1, ANXA3, NDRG2, CRELD1, RPL37A, LYPLA1, NTPCR, MDP1, COPA, KRT10, MACROD1, AAMP, AGO2, SELENBP1, PTGR2, G3BP1, EIF3D, PREX1, MT-ATP6, PPA1, THBS4, MT-ND4, PPP6R1, FNTA, COL7A1, PPIA, IMPACT, RAB6A, NOL3, ECI2, TIPRL, ESD, TIGAR, COX7B, MYH11, COL1A2, NDUFS7, TOLLIP, MFN1, VDAC2, RPS3A, RPL3, HSPB7, ACSS1, OGDH, DES, IMPA1, MICU2, SAMM50, RPL23, FLT1, PACSIN3, FAM162A, ATP2A1, EIF3C, PSMF1, YKT6, DECR1, PSMA3, NUTF2, CUL2, JPT2, CAPNS1, ROMO1, SNX2, TMEM245, NDUFA11, GLTP, PAFAH1B1, CLTB, NSFL1C, PSMD4, FBP2, TTC38, JPH1, CHMP2A, IFITM1, ADI1, KLC1, TOM1L2, PRKAA1, IMPA2, SDHA, RALA, SSB, QARS1, MRPS15, RPL38, PCYT1A, HARS1, ACSL3, S100A16, COQ10A, DYNC1LI2, PPP1CB, ATP5PD, RTN2, SNAP29, COX6C, FYCO1, CTSG, MTCH2, HLA-B, OCIAD1, TAGLN, DDRGK1, SUCLA2, CHMP4B, COPS6, ADRM1, NDUFAF2, TUBA1B, ATP2A3, PSMB7, DNAJA4, IDH3G, AMPD1, AFG3L2, GSTP1, PRKRA, UBE2G1, CACNB3, MAP2K4, ALDH3A2, PURB, COX11, COMMD6, IL18, CCDC124, GSPT1, ATAD3A, CHMP2B, PARVB, ACTN2, TPM4, PDHA1, CAVIN1, DTNA, PCYOX1, ALKBH3, CYB5R1, CLIC4, LXN, SLC25A11, MAOA, COMT, PGP, LUC7L2, ARPC5, KPNA6, PDLIM1, CAND1, ARPC1B, SLC2A4, MIEN1, PHYKPL, IBA57, SQSTM1, COPS8, PFDN5, MRPL54, H6PD, KRT18, PSMB4, ATP6V1H, DHX9, COQ9, GNB1, CHP1, TXLNB, PDXP, TIMM8B, TUBB, TOR1AIP2, EWSR1, UBQLN2, STAT5B, PEBP1, EIF4H, NDUFB8, DCTN5, CCT7, C6orf136, ABCF1, RRAS, MAPK1, EIF2S3, H3-3A, HSPE1, GORASP2, ZYX, KIF5B, P4HB, BBS4, ANXA6, ACOT2, HRC, LPP, MRPL9, SYNPO2, SPEG, TMED2, YWHAZ, DDAH2, HSPA1A, ACADM, SAR1A, PRKDC, GLRX5, TBCA, EMC3, CHMP5, COPS7A, DLD, HPRT1, FAH, SRSF3, TFRC, EIF3L, PTGR1, PPP2R1A, RPS13, MYOM2, TSG101, TMX3, NDUFS2, UFD1, NUDT9, RSU1, LAT, BST2, LMCD1, WARS2, AKT2, COQ10B, MMUT, NAE1, ANK3, SULT1A1, GPD1L, NIPSNAP3B, HNRNPM, MRPL22, EIF1, AP2A1, FABP3, THEM6, TRMT112, UBE2K, PSMD6, DNAJA2, LETM1, COPB2, NDUFA2, KPNB1, ACP1, ATP5IF1, SYNJ2, PDLIM3, ARPC5L, HADHB, LMNB2, TSLIG3B, UQCRFS1, DNM1L, MAN2C1, ISOC1, PGM1, UBE2L3, RPS16, PTPA, NDUFA5, CSRP3, NRAP, ACOT13, SERPINH1, SUCLG2, RPL27A, ISOC2, ENO3, PABPC4, ARPP19, YWHAB, TSPO, RHOG, CUTA, ALDOC, COQ6, SYPL2, GAMT, NEK9, DPM3, CACNA1S, COL1A1, TMEM11, ASMTL, MRPS25, HEBP2, VARS1, NIT1, SRP14, HNRNPA2B1, PSME1, CCT4, JPH2, SEC31A, MRI1, HMOX1, BCAP31, UBE2B, GYS1, NDUFB11, ENDOG, RPA3, DARS1, CTSB, HSPA14, AGL, PRPSAP1, RPL22, PABPC1, NAXE, RBL1, TIMM44, LANCL2, EIF3B, CKAP4, DCTN4, ATXN10, UQCRH, XPO1, LAMP1, TMX2, RBBP7, MTIF2, MT-ND5, ERAP1, SMTNL1, FLOT1, MOCS2, DYNC1I2, UBE2D3, PFDN4, AARS1, CDC34, RPS6, PFKFB2, ETHE1, MYO6, GPT2, RPS19, ETFDH, CD36, TARS3, RPS27, TPD52L2, RPL8, ATP2A2, EHD4, CMYA5, MDH2, PRDX2, DYNC1H1, HINT3, OSBPL11, EIF3G, ARIH2, ANK1, COASY, CALD1, SGCG, TXNL1, ABHD10, RAP1B, PEA15, BCAM, USP9X, UBR4, ATP5MG, UTRN, CAMK2D, VAPA, DSTN, HSPA2, EZR, DMD, CALR, TMEM43, TKT, MAOB, IFIT2, EPDR1, PNPO, PRMT5, AP1M1, MAPK12, DNPEP, ALDH7A1, XRCC5, ATP5F1D, NEDD8, NDUFB10, ATP6V1A, SOD2, MRRF, BSG, EIF3H, RRM2B, PYURF, CPNE3, GPX1, RDH14, VPS13A, CKB, LMNA, SET, CACNB1, PYGL, F13A1, COX6A2, ACTN4, MEMO1, HHATL, TOM1, HMGB1, HDGFL2, VPS28, CAND2, MRPS18A, OSBPL1A, DHRS7, DCXR, NUBPL, KLHL40, KRT2, PRXL2A, MYH2, ATAD1, RPL13, PA2G4, STIP1, FBLN2, TIMM50, MYL2, NIPSNAP2, GBP2, COL18A1, KGD4, NUP133, CHCHD4, CACYBP, EIF3F, FABP4, LNPK, ME2, CARM1, MRPL11, VAMP2, PSMC6, HSP90AB1, CMPK1, DNAJC11, FLG2, RPL4, PADI2, GPI, TOMM40, FABP5, ACADS, EEF1D, NQO2, ENO2, ADSS2, UBXN6, SPR, PITPNA, ACACA, SERPINF1, DHX15, ECHDC2, CSE1L, FDPS, SCP2, ERGIC1, TIMM8A, TPPP3, DENR, RBP4, ACSL1, ERLIN2, COX5A, EIF4G2, HIBCH, ACYP2, CD59, FERMT2, SYNJ2BP, RPLP1, IDI1, NDUFAF4, UBE2D1, LAMB2, EMD, CLTC, PDIA3, EIF3E, ACAA1, GPD2, PSMD10, ALDH4A1, TPPP, EEF2, RPL18, DDX1, DCTN3, DDT, PPA2, XPO7, RBKS, YBX3, COPS3, DCD, RPS11, NDUFB6, CPT1B, HSPB6, MPC1, NDUFB1, NDUFS6, MYL9, ATIC, ADHFE1, RIDA, GSTM1, PGLS, FNDC3A, S100A8, CCT5, ELOB, SVIL, METTL26, MAPRE2, PTCD3, PDIA4, PDIA6, MTX2, S100A6, RPS8, PRKACA, DNAJA1, COX7A2, GCDH, COX6B1, RPL35, AHCYL1, ABHD16A, UQCR10, STT3A, BIN1, SURF4, DHRS7C, EEF1G, LAMTOR1, APOBEC2, PPP2R5A, CD47, BAIAP3, PCCA, RAB5B, ECPAS, KRT14, LDHA, PLAA, EHD1, SLC16A1, UBA1, EIF4E, GSN, MYH8, CES2, KYAT3, ETF1, SEC23A, RPS10, MRPL36, PREB, COL14A1, CAPZA2, ERI3, IFT81, RPL26, ATP5ME, GLRX3, TNS1, NOMO2, EIF2S2, DNAJB2, SNTB2, CZIB, SUB1, APEH, TMEM63A, SNTA1, LACTB2, AKAP1, FN3KRP, TAGLN2, CAST, BANF1, MT-CO2, DBT, PLIN2, NGLY1, CBR1, SEPTIN2, HDHD5, UBE2V2, PSMA6, SNF8, PPP1CC, DLST, DYNLT1, CAV2, DYNLRB1, GSK3A, FN3K, ENOPH1, FIS1, CUL4A, MRPL21, ECH1, CDV3, CDC37, NUDCD2, TMEM120A, RPL31, VPS26A, RTN4, UQCC5, TGFBI, NDUFB3, DAG1, ABLIM2, AHSA1, VAPB, CYB5B, BTF3L4, CARS1, CAPRIN1, GOT2, SYNCRIP, SLC25A42, LRG1, PDHX, MTM1, MAP2K2, CSNK2A1, DUSP3, JUP, DPT, RPL36AL, ANP32A, MRPL19, RPSA, GSS, GMPR2, CD81, MAP2K1, ARL3, PNPT1, RUVBL2, RRAS2, PHKA1, QKI, BOLA2, PURA, CUL3, DHCR24, GDI1, CHMP1B, OBSCN, RPL29, SPRED2, PPM1B, TRIM25, ADIPOQ, CLPP, HNRNPK, TRIM28, RAB1A, APRT, OXSM, PRDX4, PTER, NUDT3, MMP24OS, TST, PCCB, MYH4, H2BC4, FH, LYRM7, TIMCC, ACTR1A, TSNAX, PIN1, ELMOD2, PSMD8, CMBL, NUCLEOLIN, RBM3, SSBP1, COA6, FLNB, MPI, FXR1, RTN4IP1, COPS7B, CAPZB, PKIA, NDUFC2, NAGK, PCBP2, SOD1, LANCL1, NXN, SGCD, MRPL46, ARHGDIB, SFPQ, TBC1D24, NUBP1, OPTN, SAR1B, CA3, FBLN1, NAMPT, CYB5R3, PMPCB, PRKAG1, CHCHD2, LASP1, TNNI2, CDH13, TWF2, UBE2V1, IMMT, FSCN1, PTMA, MAP1LC3B2, RAB12, C11orf68, RPL34, SORD, NID1, TLN1, ATP2B4, TBCE, LSM8, SEPTIN11, MSRB3, YWHAE, TUBA4A, MRPL40, CPT2, TMEM38A, AASDHPPT, RPL15, PLPBP, RPS17, ACTA1, NDUFA10, BLVRA, AMPD3, ALDH2, PAICS, SLMAP, MRPL12, HK1, RPS27A, DAD1, SNX6, CORO1B, AK2, NDUFA13, TXNDC12, TUBB6, ATPAF2, UQCRC1, ACAD8, DNPH1, SGTA, VAT1, RAP1A, ATP5PO, SRI, PEPD, PPP1R2, RAB18, HSPB2, THOP1, SARS2, CAPN1, CNIH4, ABHD6, RAB21, TRIM54, MYO18A, UBE2N, RAD23A, SUMO2, PARP1, KRT1, MYL3, RAB10, FKBP3, ARHGDIA, TFG, SAMHD1, TUBB2A, PM20D2, SCCPDH, SLC25A12, PPP3CB, MPP1, GRHPR, RPL27, VDAC1, TSPAN8, EML2, PSMD11, ALDH5A1, TRIP10, XRCC6, RPL5, TES, RPL36, DDX39B, MARS1, RTCA, RPS5, GLO1, PCYT2, CDC42, ALDH1B1, TMED9, ASPA, PEBP4, UGGT1, SCRN3, FHOD1, HSD17B12, APPL1, DAZAP1, EEA1, LAMTOR2, MAT2A, RPS3, TECR, MCEE, TIMM13, PLS3, LCMT1, DYNLL2, EIF1AX, ETFRF1, SF3B2, CLIC1, TMEM126A, HSPBP1, PCNP, MAVS, RPL30, TNNI1, NDUFA9, PMPCA, NDUFA8, B2M, PGRMC2, MYBPH, PGAM1, SFXN4, ALDH1L1, S100A1, ETFB, RTRAF, FTL, PMM2, HP1BP3, VWA8, CHDH, ADH1B, EPM2A, STX4, DNAJB4, CSTB, NDUFV1, WDR77, LCP1, COX5B, IPO5, SUOX, PSMD14, COXFA4, SYNGR2, LAMC1, CACNG1, EEF2K, PSMD7, UQCRB, PFN1, UTP15, BCAT2, PLN, RPS26, ABCE1, TNNT3, ACTB, CASQ2, MRPL1, CFL1, GARS1, SEC13, NSF, SH3GLB1, APOD, MSRB2, NDUFB5, SETD7, NTMT1, PXN, PELO, TTN, VCP, GPT, COQ8A, APMAP, MCTS1, CRIP2, PRDX1, EIF2B4, GLRX, LACTB, TNNT1, NDUFA7, ETFA, ADSL, ERO1A, MYBPC1, ALDH6A1, CCT8, PSMA4, DPYSL3, SZRD1, UBE2I, ARPC2, CLINT1, FKBP1A, AIMP1, ACAD9, VPS35, VCL, SNRPD3, ITGA7, RPL23A, CNBP, AGK, RNF123, SYNPO, HSCB, AK1, PPME1, CLIC5, MRPS18B, PFDN1, NT5C3A, CLPB, LMOD2, CSDE1, JAGN1, PRDX6, PPIL1, XPNPEP1, GRB2, FLOT2, SH3BGRL3, CPA3, AKR1B1, SLC25A20, TXNRD1, HSD17B10, JPT1, ACO1, ZRANB2, PPP1R14B, PTGES2, CBR4, DLAT, UFL1, UBE3C, HNRNPH2, HCCS, NAP1L1, RPS21, ATP1A2, PLIN3, AKR1C3, CANX, DHRS11, MLX, RPL12, ARL6IP5, SRL, CRYBG3, ZBTB9, ECHDC3, DDX19A, NUCKS1, LIMS1, ASPH, ANKRD2, ADPRHL1, RABEP1, GRSF1, VWF, ARF5, COX7C, IDH2, ACADVL, CARS2, GPS1, TMLHE, VPS36, MYO1C, HCFC2, SLC25A5, DCTN6, CSNK2B, RPL19, ECI1, EGLN1, PAK1, EIF5, DENND5A, CASQ1, PDE4DIP, TMOD4, MYH3, LRPPRC, DMAC2L, RPS15A, ENDOD1, CPT1A, RTCB, DCAF8, BABAM2, ENSA, ACO2, HUWE1, EPHA2, UBAC1, FBN1, MYL1, NAPA, TACC2, MT-CO3, RPL7A, TXNDC5, TRIM72, ALYREF, FBP1, PVALB, PSMD12, RPS18, NUDT19, SIRT5, ESYT1, HNRNPL, HNRNPH1, TNNC2, EMC2, HAT1, IPO7, NAP1L4, RPS7, UBXN1, ESYT2, ANXA5, AP1G1, ARL1, CLUH, TMEM198, OPLAH, TXNRD2, IDE, PSMA1, MCCC2, AP1B1, ADSS1, PSMB1, SHMT2, COL6A1, YWHAQ, PPIC, CFL2, SNRPD2, MYOZ2, TPM1, PSMD13, CAMK2A, USP14, PTRHD1, RDX, DPP3, RPL3L, APOOL, AKR1A1, CKMT2, HYOU1, RDH13, CLU, HSP90B1, GCLM, RPS20, GYG1, MRPL47, MYL12B, TIMM21, ATP5PB, PGD, MB, STX7, ATP5F1C, TALDO1, HSD17B8, TMA7, MFN2, NDUFA12, KRT8, EML1, MTPN, RNH1, SLC37A4, HIKESHI, HNRNPA1, SNTB1, SND1, SARS1, APEX1, EPHX1, PRPSAP2, SNCA, PDLIM5, BCAP29, LRBA, SEC61A1, MAPT, MT-ND2, PANK4, BAG2, SLIRP, ACTR3, CAP2, YBX1, COL6A3, LAMA2, PRKAB2, TARDBP, MECP2, MT-ATP8, SLC20A2, MOB1A, DIABLO, DCTN2, ART3, KPNA3, MYLK, YARS1, PRUNE1, PAK2, TKFC, CUL5, GBE1, OXCT1, MCM5, SLC25A3, TLN2, MTARC2, MECR, CDS2, COX7A2L, MYOZ3, PRELP, GLUL, SYPL1, DDX3X, LIMCH1, NONO, PFKFB1, ANXA4, NIF3L1, COX17, USP47, EIF4B, ASAH1, UBE2Z, TPT1, NIT2, SCFD1, MRPS35, PSMB6, SYNE2, UCHL3, LRMDA, NDUFA3, STOML2, C1QBP, STAC3, PLGRKT, LAMP2, GHITM, SLC16A3, SKP1, MGST2, FAHD2A, RPS9, MYH13, AKAP12, PDCD5, PACSIN2, LARS1, SPPL2A, CTNNA1, PDP1, COL4A2, NDUFB9, SDR39U1, MRPL38, TBC1D17, PPP2CA, SPTB, CELF1, IDH1, USO1, AKR7A2, PHPT1, BCKDHA, CD151, ADIRF, SLC27A1, RNF181, CTBP1, ACADSB, MPST, NDUFS3, PSMA5, SEPTIN9, HMGCL, CYC1, TMT1A, PSMC4, MAP3K20, CAVIN2, FGGY, DTD1, LGALS1, PDLIM7, CLIP1, TMEM230, HMGB2, TRAP1, PLCL1, RPL24, ATP2B1, TBC1D4, TAPBP, MICU1, KPNA1, PSMB3, TMEM14C, CAMK2B, RAB5C, PRKAR2A, MARCHF5, RPL17, LDHB, UBA2, NEK7, PRKG1, PSMC5, SESN1, YWHAH, EHBP1L1, DCAF6, RAB7A, EIF2A, ACOT1, TXN, PREP, RRAD, AAMDC, SERBP1, DRG2, CILP, ACY1, SDHD, EIF2B1, DDX6, KLHDC8B, RPS2, SLC25A6, NDUFS4, APOL2, CAVIN4, TIAL1, PCBD1, GNB2, WARS1, GNAS, GPHN, NPEPPS, EHD2, IMPDH2, UBL4A, PFN2, HSDL2, NEXN, SLC25A13, RPL32, PRKCSH, MSI2, ITGB1, MIF, KCTD12, RDH11, SNCG, ABRAXAS2, NES, NHLRC2, TMSB4X, PSMD9, CACNA2D1, DYNLL1, NDUFB4, GUK1, VPS13C, CAMK2G, SLC25A46, NACA, ARIH1, SCO1, PPIL3, STUB1, SUCLG1, DNM2, PPP1R3A, CUTC, NARS1, PRDX5, CHCHD3, ARAF, SYNM, BAG3, GSK3B, PPTC7, RPL18A, HNRNPD, GSTM2, ACOT9, PSMC3, NDUFB7, RCSD1, RPS4X, PKM, SRPRB, PHKB, DCN, ACAT1, GAA, KPNA4, SLC25A24, GAPDHS, TRAPPC3, LDB3, ZNF33A, CISD1, EDF1, APOE, RPL11, PIP4K2A, DCTPP1, PUDP, HGS, SRSF11, MTDH, HADHA, UBAP2L, SMPX, STRAP, ACTR2, P3H4, LSS, MRPL4, PPP3CA, CNPY2, MDH1, SPRYD4, CYB5A, PALLD, PTPN11, CBX3, SMTN, MAT2B, CST3, HINT2, OXSR1, OSGEP, IARS1, PIN4, SPAG9, FECH, SH3GLB2, PALMD, LRPAP1, RMDN1, RABGGTA, VPS4A, CLPTM1, PDK2, ACTN3, COX8A, MICOS10, EMC1, UBE2F, CCT2, ATP1A1, RPS24, ACAA2, HSPB1, NLRX1, GMPPB, ATP5F1A, COQ3, QDPR, TNMD, BTF3, ATP6V1B2, HADH, PYGM, SDHC
Column: PHY2-14-e71141-s010.xlsx-SUPP_panel_A_cv_scatter-gene

Genes (278): STBD1, SOD2, HMGB2, FXN, MAOA, CD151, HMGCL, MLEC, GCLM, SPAG9, HADH, RPS27A, MYOF, COQ5, FAH, CLEC3B, TNNI2, ENO2, TPM4, COQ7, RPL17, HRC, MT2A, LRMDA, FH, RPS27, DYNLT1, NUCLEOLIN, ARHGDIB, DDOST, RPL27A, CISD1, TNNT3, PGK1, LRG1, RPL31, LONP1, MUSTN1, EIF3C, TPM2, YWHAQ, CKB, RPL38, SGTA, MDP1, YWHAH, CDC42, KLHL40, LDHA, FABP4, ABHD11, NXN, IVD, RPS10, GAA, PHPT1, APPL1, CAPZA2, PLIN3, BZW1, KPNB1, CAPZA1, PYURF, PCCA, TRIP10, TMX2, HMGB1, RPL23, DES, ACAD8, TACO1, UCHL3, RPL34, YWHAZ, PCCB, SQSTM1, GNG12, YBX3, ANXA4, CTSB, SCO1, MAT2B, LMOD2, PSMD13, SYNM, MT-ND2, RDX, ACTN2, NAXD, NAE1, PGM5, SH3BGR, PDLIM1, TIMM10, ACADM, IBA57, CLU, CTSD, SPEG, PLIN4, PSAP, MAPT, CAST, NACA, DYNLL1, OBSCN, VIM, BANF1, DDAH2, RPS3A, HAT1, OSBPL1A, MYOM2, SF3B2, TST, SYNPO2L, TPM1, RPS23, TFAM, ATIC, SELENBP1, RNF114, ACTN4, PSMC2, TMOD4, RPL10, SYNPO2, TYMP, CBR4, TMCO1, SNTA1, PNPO, ECI1, MAP2K4, PSMD3, FKBP4, CAP1, ACAA2, MRPL9, PSMD14, FLNA, MYOZ1, MT-CO1, PSMC4, CSE1L, FNDC3A, MYOM1, PSMC6, MT-ND4, ETFB, CAMK2D, CAPN3, XRCC6, MPST, SCRN3, CAPRIN1, UQCR10, RPL35, ARHGAP1, OTUB1, MYH2, EEF1G, PLEC, CTSZ, DDI2, ECH1, SLC25A11, NRAP, MICU1, ETFA, CP, ABHD6, CLIC4, LRPAP1, DHRS7B, VAPB, ECI2, ALDH4A1, HMOX1, PCBD2, SUOX, ACTN3, MAVS, FHL3, PLIN2, CDC37, GALK1, GSTO1, PPP1R3A, TTN, IDI1, METAP2, PDLIM5, PSMD7, CAPN1, HDGF, DPYSL2, HNRNPR, EWSR1, IDH2, HADHA, FSD2, RPS7, NEB, PHKB, CELF1, HADHB, AKR7A2, LRBA, TUBA4A, MB, RPL27, LUC7L2, PRKDC, MYBPH, TRIM54, COQ8A, MICOS10, PPP5C, NDUFA11, ALDH6A1, ACAT1, RAB6A, MCCC1, MGST2, CPT2, GPD1L, ACO2, MYOM3, NARS1, SH3GLB1, LAMTOR1, RPS24, PTRH2, ALDH5A1, UBE2K, RPL22, ASAH1, CYB5R1, EMC3, EMC2, EPDR1, RPL24, SCFD1, RPL23A, ELOB, UCHL1, PHKA2, ECHS1, THRB, CA3, CRAT, MAOB, FLNC, CCDC47, TIAL1, OPLAH, TMEM38A, FLNB, EIF3G, SMTN, TMEM205, ALDH2, ACTN1, TPSB2, SEC24C, SLC25A46, EMD, CARM1, RPS19, MARCHF5, PDP1, RAD23B, PPIA, DCXR, PREX1, SNRPD3, PRDX6
Column: PHY2-14-e71141-s020.xlsx-AgeFDR_cls-gene; PHY2-14-e71141-s020.xlsx-AgeFDR_grp-gene

Genes (195): MCEE, RPL38, TYMP, CDC42, SYNPO2, ALDH6A1, RPS24, RPS3A, SYNM, DPYSL2, DDAH2, CAPN3, MYOF, SLC25A46, SNTA1, CTSD, ENO2, ECHS1, MAVS, DES, COPS7B, MYH1, CRYBG3, COQ7, PNPO, PTRH2, YWHAZ, ACTN1, MGST2, ABHD6, IDH2, MYOM2, ARHGDIB, MARCHF5, SCRN3, PPIA, ETFA, SOD2, LRPAP1, NAXD, MAOA, MYBPC2, GPD1L, FXN, ALDH5A1, TMX2, KLHL40, DCTN3, MICOS10, RPS7, RPS23, SLC25A11, PDLIM1, BANF1, DDI2, CAPRIN1, MYOZ1, MICU1, NARS1, FLNA, PCCB, ACAT1, EEF1G, DHRS7B, CRAT, NXN, EIF3C, UCHL1, HADHB, XIRP1, CLU, FLNB, TPSB2, MT-ND2, VIM, COQ5, MYOM3, PPP1R3A, PDLIM5, ABHD11, PYURF, ASAH1, SQSTM1, TNNI2, CD151, HMOX1, LRG1, SCO1, SYNPO2L, LRBA, MAOB, NRAP, MAPK13, PHPT1, HMGB1, SPEG, NEB, PLEC, SELENBP1, RPS27A, LONP1, RNF114, SPAG9, TPM2, GPT2, THRB, LRMDA, LMOD2, JPT2, EMC3, GCLM, HMGCL, ARHGAP1, PVALB, GALK1, TPM1, NDUFA11, ACTN3, COL3A1, MPST, IBA57, RPL24, TMX3, MYOM1, IDI1, PDP1, ALDH4A1, MYH2, RBM3, CLIC4, ACTN2, CA3, TGM2, HADHA, CAST, STBD1, TNNT3, ETFB, MT-CO1, MYBPH, CTSZ, BZW1, HAT1, PLIN2, RPL35A, RPL35, RPL27, MT-ND4, EMC2, TPM4, FLT1, PLIN4, RPL22, MDP1, RPL23A, PSAP, TTN, PRKDC, FLNC, CAP1, LAMTOR1, EPDR1, CP, DCXR, AKR7A2, OBSCN, RPL27A, CELF1, RPS10, CTSB, TMOD4, MRPL9, MCCC1, CLEC3B, TRIM54, OTUB1, FNDC3A, RPL34, MYH3, MYL1, CAPZA1, FSD2, MUSTN1, SUOX, HMGB2, TST, PSMD14, ACADM, PSMD7, NUCLEOLIN, CARM1, ACTN4, MT2A, VAPB, PREX1
Column: PHY2-14-e71141-s020.xlsx-AgePi_cls-gene; PHY2-14-e71141-s020.xlsx-AgePi_grp-gene

Genes (135): LGALS3, SYPL1, NDUFB9, HPRT1, FBN1, NACA, TUBB, PLEKHF1, IFT81, NDUFB7, VARS1, NDUFA6, EHBP1L1, SNU13, BIN1, EMD, COL4A2, PRKAG1, NIBAN1, VDAC3, MAOB, MAPT, HSPB1, XIRP1, GLRX3, FARSA, SSU72, CCT7, CCT8, DYNC1I2, MSN, HSPB7, QARS1, EPRS1, ACTR2, BST2, S100A6, EEF1G, PDIA3, NDUFV2, DYSF, TOMM70, FLT1, ADH1B, TUBA1B, FARSB, UCHL1, GNAS, NDUFB6, TARS1, YBX1, AKR1C3, RPS11, MT-ND1, COL4A1, CARNS1, TUBB6, NDUFA3, TXNDC5, CLTB, PSME2, UBE2I, ALDH1B1, WBP2, S100A13, NDUFS7, TOMM22, RTCB, ECI1, HRC, JPH2, FSCN1, DCTN2, MICU2, ABCE1, DYNC1H1, RAB6A, AP1M1, DCTN5, FLNA, NFIC, CCT6A, GBE1, MT-CO3, TPM4, GLUD1, JPT2, CAPN2, NDUFS6, DYNLT1, HMGB1, UBE2B, YWHAH, RPA2, KPNB1, REEP5, DYNC1LI1, CBR1, TUBB2A, VDAC1, EEF1D, TMEM143, AKR1C1, CCT5, S100A4, CD81, DARS1, COX7B, MYLK, MAOA, CALU, USP5, EZR, CCT2, SLC25A46, H1-0, DCTN1, MT-ND4, LRRC20, USP9X, TMX2, GANAB, NME2, ME2, CCDC137, MGST3, NDUFB4, LAMC1, HSPB6, PSME1, ACP1, ART3, S100A11, MARCKS, ACSS2
Column: PHY2-14-e71141-s020.xlsx-TrFDR_cls-gene; PHY2-14-e71141-s020.xlsx-TrFDR_grp-gene; PHY2-14-e71141-s014.xlsx-SUPP_young_dep_heatmap-gene

Genes (99): XIRP1, DYNC1LI1, AKR1C3, COL1A1, MGST3, EMD, RPA2, CCT6A, RPS11, FLT1, ABCE1, MYL3, F13A1, UBE2I, PEBP4, NDUFS7, PSME2, CD81, MYH3, HSPB1, NDUFV2, SSU72, ANXA1, CALU, TOMM22, ALDH1B1, S100A6, DYNC1H1, USP9X, MT-ND4, VARS1, FAM185A, COL6A1, DYNLT1, CAPN2, FTH1, HSPB6, DYNC1I2, MICU2, SNU13, SORBS1, UCHL1, GPT2, ART3, MT-CO3, SLC25A46, PSME1, MYL2, ACP1, TOR1AIP1, FARSA, NDUFA3, NDUFA6, MYLK, MSN, FBN1, FSCN1, DCTN5, MSRB3, JPT2, RBM3, MYBPH, COX7B, TMEM143, MAOA, CTSG, TARS1, SLC20A2, S100A13, EZR, HSPB7, NFIC, TUBB6, HPRT1, ADH1B, GLRX3, FARSB, LAMC1, CARNS1, UBE2B, COL4A2, UBN2, GNAS, H1-0, MAOB, NID1, UTP15, CCDC137, S100A11, IFT81, COL3A1, SERPINH1, S100A4, COL1A2, PLEKHF1, CBR1, COL4A1, COPS7B, WBP2
Column: PHY2-14-e71141-s020.xlsx-TrPi_cls-gene; PHY2-14-e71141-s020.xlsx-TrPi_grp-gene

Genes (913): PAK2, CLCC1, NPEPPS, TMEM70, ATP6V1H, GLRX5, RPL13, SAMHD1, CPA3, IMPA2, PARVA, CBR1, JPH2, PDCD6IP, SEC23IP, LAMP2, CHMP6, KLC1, KLHL40, VPS35, TMA7, ARPC5, HYOU1, PSMA5, IDH2, PAK1, SLC16A1, KLHDC8B, SNTB2, MAPT, COMMD7, MAPK12, RASA4, CPT1A, RAB12, CD36, ALDH1B1, PSMD14, SGCB, CUL4A, ACADVL, LGALS3, GPD2, ATP5F1B, GYS1, RPS27, OPA1, HSPA1A, TSN, GSN, TUBA1B, TYMP, TRAPPC3, VCP, GPD1L, DAG1, SPTAN1, DYNLRB1, METAP2, TMEM126A, S100A16, GBE1, CMBL, STIM1, TMEM63A, SNCG, UBE2V1, AHCYL1, USP9X, SYNPO, PIN4, SLIRP, PRKAG1, MYH3, ALPK3, PSMD2, TSLIG3A, S100A10, SYNGR2, ACY1, ECHS1, EIF3L, TMED9, TIMM50, ABHD14B, HEBP2, MAP2K1, RUVBL2, MCCC1, PSMD4, GSPT1, TOMM22, MGST2, NIPSNAP1, GART, TLN1, GNA11, RPS16, ATP2A1, CTSB, DBI, FECH, RARS1, PFKL, TMSB4X, TMEM230, FKBP5, FH, MIF, HCFC2, DNAJB2, CUL2, UBE2D3, SGCD, MAPRE2, MPI, S100A11, PM20D2, CRKL, HSPB1, PHKG1, HSD17B4, UGP2, STAT5B, EIF3I, CAPN2, CAST, RTCA, SCCPDH, DDAH2, PDIA4, USP5, IFITM1, UCHL5, AKR1C2, OSBPL11, CAVIN4, MYLK, RNH1, RPL8, PA2G4, BCAP31, SNF8, TTC38, CMYA5, TIPRL, GOT1, TUBB2A, MT2A, UFL1, PPP3CB, SERPINH1, ANXA1, CCDC124, TMT1A, PSMA1, GSR, TXNRD1, CLTC, DYNC1LI1, COL14A1, PVALB, ARL3, HK1, CPPED1, TPP2, TXNDC17, EIF1AX, MAP4, ALDH6A1, TUBA4A, TMEM109, GNAS, UBE2K, NARS1, FLNC, SRM, SGTA, ABCE1, NAPA, ACADS, SAR1A, RPL14, PRDX2, ADK, NRAP, RPS17, DDRGK1, ANXA3, CACNA2D1, GNB2, SELENOW, AGK, MYLK2, GPX3, PDLIM3, RTN3, KYAT1, EHBP1L1, VARS1, TXNL1, RPL17, DPYSL3, RGS12, VDAC3, RAB21, ADH5, ALDH1A1, CES2, PEBP1, GLUD1, TKT, ENO1, ANXA2, ATP1A1, MB, MMAB, ARPC1B, DCPS, DPYSL2, CCT6A, HSPB3, PCBD2, CRYAB, TALDO1, DDX6, HSPB6, TSNAX, PDXK, PRKRA, NIF3L1, PTER, COPA, SNX3, NPEPL1, FARSA, SDR39U1, VAMP2, USO1, LDHA, SNU13, MDH2, S100A4, PPP1CB, TPPP3, RPL6, TXNDC5, MT-ND3, NMT1, LRMDA, GAPDHS, IQGAP1, CCT7, PRDX3, ECHDC3, TUBB, PLIN4, GPX1, PSME2, TRMT10C, PPM1A, LMCD1, VAT1, EEA1, RPS15A, ZYX, ATP5F1C, CACNA1S, TPM4, MEMO1, ANXA7, SERPINB1, RAB5B, CCT8, JPT1, AIMP1, BAG3, DCUN1D1, GSTZ1, YWHAQ, MACROD1, HINT2, RAB2A, DECR1, CARNS1, EIF4H, EZR, PSMA4, SULT1A1, PSMC1, SUB1, RNF7, PSMC4, AP2M1, AGMAT, GPI, FLOT1, SOD1, MYOF, MDH1, SUMO2, VIM, PHKB, HSPD1, PKM, RSU1, DARS1, ERAP1, TMOD1, MMP24OS, ACSS2, PCYOX1, NFU1, NAA50, CPT2, ATP6V1A, ITGB1, PRKAA1, FAM120A, PFDN5, BCKDHA, STX7, PRDX6, CLUH, MAOB, RDH13, RNF181, PEA15, RPL10A, NUDT3, NUCKS1, HIBCH, IDI1, TAGLN2, GSTM2, CLIC4, SARS1, ATP5IF1, EEF1G, THEM6, ATP5PO, HMGB1, HBS1L, HSPB2, CTTN, CAP1, MAOA, GFM1, ITGA7, RNPEP, MVP, TARS1, PHKA1, IMPA1, SUOX, PSMA2, DCTN2, DTNA, PCYT2, CISD2, RPL28, PPP1CA, NAA10, XIRP1, PSAP, NOL3, BDH1, DYNC1H1, PPIA, GRSF1, PSMA7, WARS2, OTUB1, ASPH, GLRX3, TFG, RAP1B, LAMP1, IDH3G, MAPRE1, UBE2N, SARS2, EIF4B, LETM1, PSMD8, PPME1, VAPB, PTGR1, TMEM205, FNTA, EIF5A, ATP1A2, HSPA5, CAMK2B, VPS13C, SUGT1, GLIPR2, PPP2CA, APEH, PRKAA2, SYNE2, TCP1, CHMP4B, MRPL11, SYNPO2, PDIA3, PSMD9, PRDX5, ASPSCR1, EIF3C, NAGK, DHRS4, RAB11B, EEF1A1, MRPS18A, GMPPB, S100A8, CZIB, FXYD1, PLIN3, KHSRP, ETF1, RIDA, SIRT5, CSTA, CPNE1, MYO18A, ILF3, GLO1, SYPL2, PRKDC, FAM185A, CRYZ, TUBB4B, PPID, ADSL, MARS1, KPNA4, MRPL4, YBX1, UBE2V2, SFXN1, MYH9, CKMT2, SGCG, PSME4, VCL, NME1, IFIT2, AHCYL2, MMUT, PSMB4, MTIF2, ATPAF2, TUBB6, DDB1, PGD, NAE1, EIF2S1, ANXA6, ANKRD2, RPS2, SGCA, KPNB1, PTGR2, HSPE1, TSPO, MGST3, TOR1AIP1, GLOD4, FXN, LYRM7, AASDHPPT, PDLIM5, DCTN4, DPP3, TRIM72, ESYT2, OLA1, EIF4E, YWHAH, RPLP0, JAGN1, HUWE1, HSPA4, DBNL, PCBD1, YWHAB, VPS36, PFN2, CLIP2, TMEM14C, KLHL41, MAP2K3, MSN, TOM1, RBKS, CORO6, MAPRE3, PSMF1, ADD1, F13A1, GGCT, CAVIN2, SMTN, VPS29, GCN1, HADHB, LRPPRC, SBDS, ATL2, SSU72, PSMB1, RPL11, APOL2, LANCL2, EMD, PPP1CC, APMAP, DHX9, ME1, MRPS25, MYH13, OXCT1, MRPS15, RPL13A, CALU, PLEKHF1, FXR1, HHATL, KIF5B, RPL36, PYGB, JSRP1, CDV3, SPTBN1, PSMD1, AGL, SETD7, ACADM, PDHX, TPD52, IDH3B, RPS8, PDE4DIP, ERI3, KPNA1, LRRC20, CSRP1, RRAS2, GAMT, CFL1, APOD, AAMP, NAP1L1, S100A6, ANK1, PSMC6, PRDX4, C6orf136, CKAP4, GPT, RPL3L, NAMPT, PTGES2, LARS1, CACYBP, UCHL3, H1-0, PAICS, NME2, PPP3R1, ANP32A, SLC25A3, MRPS21, DENND5A, MRPS18B, PCYT1A, HCCS, PRKACA, SLC25A42, ACTR3, HSP90AA1, ALDOC, CACNG1, RDH11, HNRNPK, PPIB, AP2B1, PSMB7, TLN2, RPS28, ATP5F1A, RPL29, ACSF2, HSPA9, PRKAB2, EIF2B1, VDAC1, PPP1R3A, RPL18, CCT2, NAA15, SCRN3, AP1M1, ABHD10, PTCD3, PIP4K2B, RAD23A, GPC1, LAP3, PADI2, CLIC1, RAB35, RPS11, UQCC5, ACTR1A, MARCHF5, HAGH, VCAN, ACAT1, TNPO1, PSMC2, ECHDC2, NLN, CD99, USP15, SH3BGRL, SOD3, NAXD, SLK, TMPO, GPHN, DMD, BST2, CHCHD4, SLC2A4, AFG3L2, CSNK2A1, CSRP3, ASS1, BBS4, RPL10, GRHPR, ATP2A3, DNAJB4, HADH, NGLY1, SEPTIN7, MRPL19, TGFBI, TIMM13, AP2A1, P4HB, CSNK2B, DNAJA2, DDX1, COQ10B, CTSD, MAT2A, SORBS1, PLIN5, CCT3, DHRS7C, EIF2S2, PEPD, HSPA8, SNX6, PCCB, HMGB2, PNPO, CCT4, ECI1, MECP2, AHNAK, RPL4, GLRX, MYO6, RPL36AL, CUTA, JCHAIN, EEF1A2, MT-ND4, NDUFA11, EEF1D, FABP5, RPS19, AKR1C3, RPS3, RPS14, GNPDA1, SUCLA2, RPL30, CARM1, ENDOD1, ARHGAP1, DYNC1I2, THAP4, SCP2, QDPR, ADI1, ACOT9, GSTO1, MARCKS, UBXN4, FLNA, RDX, NACA, CISD1, FHL3, CAMK2D, CAPNS1, PPP1R7, GSK3A, PEX11B, AP1B1, IDH1, ABHD11, CPT1B, SSBP1, AKAP12, HP1BP3, ERO1A, NNT, ETFRF1, MTAP, ME2, LAMTOR2, ERGIC1, HSP90AB1, MAP2K2, APRT, BLVRA, ENOPH1, COMT, ALDH9A1, RPA1, FLNB, RTCB, QARS1, MBNL1, PPP1R2, SLC25A6, ATP1B1, UNC45B, DSTN, PSMA3, ATIC, NSF, PDCD5, MTDH, MRPL47, RPS6, RPL26, HMGCL, BOLA2, UFD1, PSMB3, USP14, GSTK1, SLMAP, PPP2R1A, CCT5, APPL1, RPL37A, PFKFB2, XRCC5, EIF3J, SMPX, UBE2D1, TMX4, PGK1, RABEP1, DCPH1, ACTR2, OBSCN, DCTN1, HSP90B1, MYOM2, BKGD, PEBP4, DHRS7, VAPA, JUP, STRAP, DCAF8, ACYP2, PSMD11, CALM1, HLA-A, DYSF, EEF1B2, DYNLT1, PSMC3, CUL5, FSCN1, DCXR, CLIC5, HRC, ALAD, H6PD, JPT2, SF3B2, CANX, ARL1, ANXA4, HSDL2, S100A13, MRPL1, ACP1, RPL7, GAPDH, NFIC, STOML2, CDC42, RRAD, COQ9, DNAJA4, ACACA, SSPN, COQ8A, FIS1, PPP1R14B, BCAP29, MT-ATP8, MAPK3, PSMA6, FAM162A, SRPRB, MYL6B, COPB2, PUF60, OPLAH, LMAN1, MYBPH, UBE2M, SH3GLB2, IL18, FUBP1, RPL15, TSPAN8, HSPB7, HNRNPR, LMOD3, RPS4X, CLASP2, EML2, ART3, GDI1, NUDT16, GLUL, RAB5C, DNAJA1, CLPB, MAPK1, FARSB, NLRX1, RPS24, TMEM43, NAXE, PSME1, APOOL, PLPBP, HLA-DRB1, S100A9, AAMDC, ATP5PF, HPRT1, DDOST, ST13, RBP4, RHOA, EPB41, TARDBP, ARPC4, TUFM, SEC31A, IDH3A, FBN1, HSD17B12, TIMM10, SORD, AHSA1, AKR1C1, CARS1, UBE2I, RPL12, PRXL2A, UCHL1, TBCB, ATP5MF, CST3, SLC25A24, DDX19A, UBAC1, ADH1B, COQ7, UBQLN1, SHMT2, OXSR1, RAB6A, DCAF6, SELENBP1, HSPB8, RPS13, SEC23A, NT5C1A, FHL1, TIAL1, DCTN6, ENDOG, SHMT1, CAPG
Column: PHY2-14-e71141-s014.xlsx-panel_B_rrho2_hotspot-gene

Paper: PMC13655361 (part 3 of 5)
